Paper: PMC12842022
Gene lists read by software from the paper's tables and supplementary files (Rummagene). Names were converted to human gene symbols, whatever the organism studied; row order is not kept.

Column: ijms-27-00988.nxml-Table_2-Genome
Genes (7): BAG6, C6orf47, CLIC1, GPANK1, MSH5, PRB3, WHR1
